Paper: PMC5341973
Gene lists read by software from the paper's tables and supplementary files (Rummagene). Names were converted to human gene symbols, whatever the organism studied; row order is not kept.

Column: oncotarget-07-73200-s002.docx-0-Gene_symbol
Caption: of differentially expressed transcripts following treatment of PG compared to PS (Figure 6A and **Supplementary Table S3**)
Genes (39): AMOTL2 CCN1 CCN2 DKK1 DUSP1 DUSP4 DUSP6 EGR1 ERRFI1 FEM1C FLRT3 HAS2 HBEGF HOXB2 ID4 IER2 IL11 IRS2 JAG1 JUN KCNJ2 KLF6 LIF MYC NEDD9 PHLDA1 PRDM1 RGMB RGS16 RGS4 RND3 SOX9 SPRY1 SPRY2 SPRY4 TIPARP TXNIP ZFP36L1 ZNF217

Column: oncotarget-07-73200-s002.docx-1-Gene_symbol
Caption: of differentially expressed transcripts following treatment of PG compared to PS (Figure 6A and **Supplementary Table S3**)
Genes (10): BTG2 CCN1 HSPA1B KCNJ2 MYC PRDM1 RCAN1 SLC3A2 TIPARP TXNIP
